Gene lists read by software from the paper's tables and supplementary files (Rummagene). Names were converted to human gene symbols, whatever the organism studied; row order is not kept.

Genes (18): ACTA2 ADORA2A AFAP1 BATF3 CYP3A5 GBP5 HCAR2 HERC5 IFNG IL2RA IL2RB NKX3-1 NUB1 SERPINB10 SOCS1 STAT1 TREM2 VSIG1
Column: ART-74-1083-s002.docx-2-Gene
Caption: The proband (patient **1**)  Supplementary Table 1 Clinical manifestations of patients.Supplementary Table 2. Immunophenotypes of patients.Supplementary Table 3. Top 20 differentially expressed genes in bulk RNAseq between patient P2 and healthy controls  Click here for additional data file

Genes (19): EIF2AK2 GBP1 HERC6 IFI44L IFIH1 IFIT1 IFIT2 IFIT3 IFIT5 ISG15 LAMP3 MX1 MX2 OAS1 OAS2 PML RSAD2 STAT2 TNFSF10
Column: ART-74-1083.pdf-4-Unnamed_1

Genes (34): C3 CCL20 CCL3 CCL4 CCR7 CFB CXCL1 CXCL2 CXCL3 CXCL9 EBI3 F3 IER3 IL10 IL12B IL1A IL1B IL2RA IL6 IRF2 NFKB1 NQO1 OAS1 PTX3 RELB RSAD2 STAT5A TAP1 TAPBP TNF TNFAIP2 TNFRSF1B TNFRSF9 TNIP3
Column: ART-74-1083.pdf-4-ISG15_1

Genes (15): GBP1 IFI44 IFI6 IFIT1 IFIT2 IFIT3 IRF7 ISG15 LAMP3 MX1 MX2 OAS1 OAS2 RSAD2 TRIM22
Column: ART-74-1083.pdf-6-IFIT5

Genes (12): IFI44 IFI44L IFI6 IFIT1 IFIT2 IFIT3 MX1 OAS2 PML RSAD2 TRIM22 USP18
Column: ART-74-1083.pdf-6-ISG15_1

Paper: PMC9321778
